Paper: PMC3458860 (part 2 of 2)
Source: Rummagene, which extracts columns of genes from supplementary tables. Genes are given as human symbols even where the study used another organism, and not in the table's order.

Column: pone.0046178.s008.xls-Sheet1-Table_S5_Transcripts_regulated_in_more_than_two_brain_regions_in_subjects_with_neurocognitive_impairment_and_HIVE_Group_A_vs_D
Caption: 132 probes with at least a two-fold change in more than one sector (see **Table S5**)  Transcripts significantly regulated, with at least a two-fold change using Ingenuity Systems Pathway Analysis, in more than one brain region in subjects with neurocognitive impairment and HIVE (Group A vs D).(XLS)  Click here for additional data file
Genes (130): AQP1 ARPP19 ARPP21 ATP1A3 ATP6V1A B2M BST2 BTN3A2 BTN3A3 C1QB CADPS CALB1 CAMK2B CD163 CD44 CFLAR CHI3L1 CHST6 CMPK2 CNKSR2 CNR1 CNTN1 CTSS CXCR4 DGKB DTNA DTX3L EGR1 ERMN FAM107B FGF14 FGFR1OP2 GABRA5 GBP1 GBP2 GBP3 GCH1 GOT1 GPNMB H2AC6 HERC5 HLA-A HLA-B HLA-C HLA-DRB1 HLA-F HLA-G HTR2C IDS IFI16 IFI27 IFI35 IFI44 IFI44L IFI6 IFIH1 IFIT2 IFIT3 IGL INPP5A IRF7 ISG15 ITPKB KAT2B KCNAB1 KCNIP2 KLHL6 LATS2 LCP2 LRRFIP1 LY96 LYZ MAFB MAL2 MAML2 MAP4K4 MAPRE3 MOBP MS4A4A MS4A7 MSR1 MX1 MYT1L NCDN NEFL NGEF NLRC5 NUPR1 OAS1 PARP12 PARP9 PLAAT4 PLSCR1 PLSCR4 PPP3CA PRKCB PSMB8 PSPH PTPN5 RASGRP3 RBP4 RGS4 RSAD2 S100A4 SAMD9 SEMA6A SIGLEC1 SLC2A3 SLC5A3 SNAP25 SOCS3 SP100 SP110 STAT1 STON2 SYT1 TAC1 TAP1 TNFRSF1B TRIM22 TUSC3 TYROBP UGCG VCAM1 WWTR1 XAF1 YAP1 ZC3HAV1 ZEB2 ZNF808

Column: pone.0046178.s009.xls-Sheet1-Table_S6_Brain_genes_regulated_in_HIV-1_infected_subjects_with_CNS_impairment_and_no_HIVE_Group_A_vs_C
Caption: Just 92 probes were regulated in Group C primarily in neostriatum (Figure 1 and **Table S6**)  List of transcripts significantly regulated with at least a two-fold change in Group C (HIV-associated neurocognitive impairment without HIV encephalitis) using Ingenuity Systems Pathway Analysis.(XLS)  Click here for additional data file
Genes (57): ACAD11 C21orf91 CFAP70 CFH CFLAR CP CREB5 DCAF16 DTNA EIF4E ELL2 ELOVL7 F11R GBP3 GRAMD2B H3C6 HLA-B HLA-C HLA-DPB1 IFITM1 IFT80 IGL JAG1 LEPR MAG MED16 NPHP3 PALM2AKAP2 PDLIM1 PECAM1 PLAGL1 PLEKHH1 RAB11FIP3 RAPH1 RBM3 RGS1 RUFY3 SEMA6A SLC39A12 SOCS3 SRGN ST18 TAC1 TAS2R14 TFRC TGM2 TIE1 TMEM144 TMPRSS5 TNFRSF1B TRIM59 VWF WIF1 ZEB2 ZNF536 ZNF738 ZNF808

Column: pone.0046178.s010.xls-Sheet1-Table_S7_Brain_genes_regulated_in_HIV_infected_people_without_neurocognitive_impairment_Group_A_vs_B
Caption: regulated probes in this group; they were present in neostriatum almost exclusively (Figure 1, **Table S7**)  List of transcripts significantly regulated with at least a two-fold change in Group B (HIV-infected subjects without neurocognitive impairment or encephalitis) using Ingenuity Systems Pathway Analysis.(XLS)  Click here for additional data file
Genes (77): ABCG1 ADORA2A ANGPT2 ANO3 ARPP19 ARPP21 BCL11B C1QTNF4 CA12 CACNA2D3 CALB1 CAMK4 CNR1 COCH DACH1 DGKB DLX6 DRD1 DTNA EGR4 ELL2 FAM171B GABRA5 GBP1 GJB6 GNAL GPR88 HPCA HTR2C IFI16 IFI44L IFITM1 ISG15 ITGB1BP1 KCNAB1 KLHL13 LAMP5 LPL LRRC7 LRRN1 MAFF MN1 MOXD1 MPPED2 NAMPT NETO2 NPTX2 PCP4 PCP4L1 PDE10A PDE1A PDYN PECAM1 PENK PPP3CA PRKCB PSPH PTPN5 PYGM RASD2 RGS1 RGS14 RGS8 RGS9 RRM2 SCN4B SERPINA3 SLC1A2 SLC35D3 SNAP25 STC1 SV2C SYTL5 TAC1 TUSC3 WIF1 XAF1

Column: pone.0046178.s011.xlsx-Sheet1-Gene_Symbol
Caption: Over two thousand probe sets representing 1,960 genes showed a significant correlation with p<0.01 (**Table S8**)  List of correlation coefficients between brain gene expression and brain HIV RNA concentration.(XLSX)  Click here for additional data file
Genes (1809): AAK1 AARS2 AASDH ABAT ABCA1 ABCA7 ABCB7 ABCC10 ABCC8 ABCC9 ABCD3 ABHD10 ABHD12 ABL1 ACADSB ACBD5 ACLY ACO2 ACP1 ACP5 ACSL3 ACSL6 ACSS1 ACTN4 ACTR2 ACVR2B ADA ADAM33 ADAM8 ADAM9 ADAP1 ADD1 ADH4 ADPRM AEBP1 AEN AFDN AFF1 AFF4 AGAP4 AGBL5 AGFG1 AGO2 AGO3 AHR AIM2 AKAP10 AKAP13 AKAP8L AKIRIN1 AKIRIN2 ALDH16A1 ALDH7A1 ALG12 ALKBH8 ALMS1 ALPK1 ALS2 AMER2 AMT ANAPC16 ANAPC7 ANGPT1 ANK2 ANKFY1 ANKRD11 ANKRD13D ANKRD29 ANKRD6 ANP32E ANXA1 AP2A1 AP4S1 APBA3 APBB3 APH1A API5 APOC1 APOE APOL2 APOL6 AQR ARAF ARAP1 ARB2A AREG ARFGEF1 ARGLU1 ARHGAP1 ARHGAP18 ARHGAP21 ARHGAP22 ARHGAP35 ARHGDIA ARHGDIB ARHGEF10L ARHGEF4 ARHGEF40 ARID1B ARID5A ARL5A ARL6 ARMC10 ARMC8 ARMCX4 ARRB1 ARRDC2 ARSA ARSD AS3MT ASB6 ASCC1 ASCL2 ASPH ATAD1 ATAD3C ATE1 ATF2 ATG2B ATG4D ATOH8 ATP5F1E ATP5PB ATP6V0A2 ATP6V0E1 ATP6V1A ATP6V1G2 ATP8B1 ATPSCKMT ATRNL1 ATRX ATXN1 ATXN3 AUP1 AVEN AVIL AZI2 B2M B3GALT4 B4GALT2 BABAM2 BACE2 BACH2 BAD BAG2 BAHCC1 BANP BATF2 BAZ1B BAZ2A BBS5 BBX BCAP29 BCCIP BCKDHB BCL2 BCL2L13 BHLHE40 BIN3 BIRC3 BLOC1S5 BLTP1 BLTP2 BMPR2 BNIP3 BOD1L1 BOK BRAP BRCC3 BRD10 BRD4 BRF1 BRPF1 BRSK2 BSG BST2 BTBD7 BTN3A1 BTN3A2 BTN3A3 C1GALT1 C1orf174 C2CD3 C3orf38 C5AR1 C5orf24 C5orf34 CACFD1 CACNB4 CADM1 CALCOCO2 CALD1 CALU CAMK2N2 CAMSAP1 CANT1 CAPRIN1 CARS1 CARS2 CASC3 CASP4 CASS4 CAVIN1 CAVIN2 CBL CBS CBX5 CBY1 CC2D1B CCAR2 CCDC149 CCDC152 CCDC167 CCDC171 CCDC18 CCDC69 CCL2 CCL5 CCL8 CCNA1 CCNB1 CCNG2 CCNY CCSAP CCT6B CD163 CD44 CD48 CD52 CD59 CD68 CDC37L1 CDC42 CDC42BPA CDC42BPB CDC42EP2 CDC42SE1 CDC5L CDCP1 CDIP1 CDK10 CDK18 CDK19 CDK5RAP2 CDK8 CDKN3 CDR2L CDS1 CDS2 CDV3 CDYL CEBPZ CENPH CENPV CEP104 CEP128 CEP162 CEP19 CEP250 CEP295 CEP350 CEP57 CEP68 CEP78 CEP85L CEP97 CERS4 CFAP410 CFAP418 CFAP68 CFLAR CGAS CHD2 CHD4 CHD9 CHDH CHI3L2 CHIT1 CHST12 CHST3 CHST6 CIBAR1 CIITA CIRBP CKLF CKMT2 CLCA4 CLCC1 CLCN3 CLCN4 CLCN5 CLCN7 CLDN15 CLIP1 CLIP2 CLIP3 CLVS1 CLYBL CMBL CMKLR2 CMTM1 CMTR1 CNOT4 CNOT7 CNTN1 COA1 COBL COG4 COL18A1 COL27A1 COL4A3 COL5A3 COPE COPS8 COQ3 COX19 CPM CPQ CPSF6 CRAMP1 CRB2 CREBBP CREBRF CRK CRLS1 CROT CRY2 CSF1 CSK CSNK2A1 CSPG4 CSPP1 CSRNP1 CTBP2 CTDSP2 CTDSPL2 CTH CTHRC1 CTNNA1 CTNNB1 CTNND1 CTSS CTTNBP2NL CUX1 CWC22 CWC27 CWF19L1 CWF19L2 CXCL10 CXCR4 CYB561A3 CYB5D1 CYB5R3 DAB2 DAGLB DAPK3 DAPP1 DAXX DAZAP2 DBT DCAF1 DCAF12 DCAF15 DCAF5 DCAF7 DCLRE1C DCTD DDX23 DDX27 DDX3Y DDX60 DDX60L DENND2A DENND2D DENND3 DGCR8 DHRS11 DICER1 DIMT1 DIS3 DIS3L2 DKC1 DLAT DLC1 DLG5 DMWD DNA2 DNAAF4 DNAI7 DNAJB6 DNAJB9 DNAJC1 DNAJC11 DNAJC15 DNAJC3 DNASE1 DNM2 DNM3 DNMT3B DOCK1 DOCK4 DOHH DOK1 DPP8 DPY19L2 DPY19L4 DRAXIN DRC8 DRG2 DSEL DSTYK DTNA DTX3 DTX3L DUS4L DUSP16 DUSP18 DUSP7 DYNC1H1 DYNC2LI1 DYRK1B DZIP3 E2F6 EARS2 EBP EDC3 EDEM1 EEPD1 EGLN2 EGR1 EHBP1 EHD1 EHD4 EHMT1 EIF3C EIF3L EIF4E EIF4E3 EIF5A ELAVL1 ELF1 ELF2 ELF4 ELP5 EMC1 EMILIN2 EMP2 EMP3 ENGASE ENPP5 ENSA ENTREP3 EP400 EPAS1 EPB41L2 EPB41L3 EPC1 EPCIP EPG5 EPHA2 EPHB2 ERC1 ERGIC2 ERLEC1 ERO1A ESYT2 ETFBKMT ETV6 EVA1B EVA1C EWSR1 EXO5 EXOC5 EXOC6 EXOSC1 EXOSC2 EXOSC7 EXOSC9 FAF1 FAM120A FAM161B FAM162A FAM20C FAM222A FAM53B FAM86B1 FAM91A1 FANCF FANCM FAR2 FARS2 FBF1 FBRSL1 FBXL17 FBXL3 FBXL7 FBXO11 FBXO28 FBXO36 FBXO42 FBXO46 FBXW11 FBXW12 FBXW8 FCF1 FCHO2 FCHSD2 FECH FER FES FGD4 FGFR1 FGFR2 FGGY FGR FH FHIP2B FHL1 FHL2 FIGN FKBP14 FLACC1 FLCN FLOT1 FLT4 FLYWCH1 FMNL2 FN3K FNDC3B FNTB FOXO4 FOXP2 FRS2 FSD1L FTSJ3 FXR1 FXYD7 FYCO1 FZD6 G0S2 G2E3 G3BP1 GABRG1 GALM GALNT1 GALNT13 GALNT2 GAPVD1 GAREM1 GAREM2 GAS2L1 GATA3 GATAD2A GATAD2B GATC GBP1 GBP2 GBP3 GCC1 GCLC GDAP1 GDI2 GEMIN4 GFM1 GGA3 GGCX GGT7 GGTA1 GHR GIGYF1 GIGYF2 GLCCI1 GLG1 GLI2 GLMN GLRX3 GLT8D2 GM2A GMPPA GMPS GNA13 GNAO1 GNAS GNG11 GNG12 GNL1 GNPDA2 GOLIM4 GOLM2 GOSR2 GPANK1 GPCPD1 GPHN GPNMB GPR108 GPR137C GPR17 GPRC5B GRB10 GRIA3 GRIK1 GRN GRPEL1 GSPT1 GSR GSTM1 GSTM4 GTF2H1 GTF2I GTF3A GTF3C3 GTPBP3 GUCD1 GUF1 GZMA H1-2 H2BC5 H3C6 HADH HAPLN1 HAUS2 HBS1L HDAC1 HDAC11 HDGFL3 HEATR1 HEATR6 HECTD2 HEG1 HELZ2 HEMK1 HERC4 HERC5 HES6 HEXA HEXD HEY2 HGSNAT HIBCH HID1 HIGD1A HIP1 HIPK2 HLA-A HLA-DQA1 HLA-DQB1 HLA-F HMGB3 HMGCLL1 HMGCS1 HNMT HNRNPA1L2 HNRNPL HNRNPU HOMER3 HOOK3 HP1BP3 HPS1 HRH3 HS1BP3 HSD11B1L HSD17B1 HSDL2 HSP90B1 HSPA13 HSPA14 HTRA4 ICA1 IFFO2 IFI16 IFI27 IFI27L2 IFI30 IFI35 IFI44 IFIH1 IFIT2 IFIT3 IFNAR1 IFNAR2 IFRD2 IGF1R IGF2BP2 IGF2R IGL IKZF2 IKZF4 IL10RA IL15 IL6ST IL7 INF2 INIP INO80D INPPL1 INSR INTS4 INTS6 INTS7 INTS8 INTS9 IPO13 IRAG2 IRAK1 IRF1 IRF7 IRF9 ISG15 ISG20 ITFG1 ITGB4 ITGB5 ITGB8 ITPK1 ITPKB ITPR2 ITPRID2 ITPRIP ITPRIPL2 ITSN1 ITSN2 IZUMO4 JADE1 JADE2 JAK1 JAZF1 JCAD JMJD6 JMY KANSL1 KANSL1L KANSL3 KAT2B KAT6A KAT7 KAZN KBTBD2 KCNE4 KCNIP4 KCNJ10 KCNJ9 KDM2A KDM4C KDM5A KDM5C KDM6B KDSR KEAP1 KIAA0930 KIAA1958 KIAA2013 KIDINS220 KIF11 KIRREL3 KIZ KLC1 KLF12 KLF15 KLF2 KLF6 KLF7 KLF9 KLHDC1 KLHL12 KLHL18 KLHL20 KLHL21 KLHL22 KLHL23 KLHL24 KLHL6 KLHL7 KLKB1 KMT2A KMT2C KMT5B KPNA4 KPNA6 KPTN KRR1 KTN1 KYAT3 L2HGDH LAMA2 LANCL2 LAPTM4B LATS2 LCK LCOR LDLRAD3 LDLRAP1 LETM1 LETM2 LETMD1 LGALS3BP LILRA2 LIMCH1 LIMD1 LMBR1 LMBRD1 LMLN LNP1 LPP LRIG2 LRP10 LRP4 LRP5 LRRC14 LRRC27 LRRC28 LRRC34 LRRC37A3 LRRC69 LRRFIP1 LSG1 LSM3 LSS LTBP1 LTBP3 LTV1 LUC7L3 LY9 LYAR LYRM2 LYRM7 LYRM9 LYST LYZ LZTR1 LZTS2 MACF1 MACROD1 MAD2L1 MAEL MAF MAF1 MAGI3 MAK16 MALSU1 MAML2 MAN2B1 MAP1LC3A MAP2K3 MAP2K7 MAP3K11 MAP3K2 MAP3K20 MAP3K3 MAP3K7 MAP6 MAPK1 MAPK8IP1 MAPK9 MAPKAPK2 MAPKBP1 MAPRE3 MARF1 MAST2 MAVS MAX MBD3 MBNL1 MBNL2 MCCC2 MCL1 MCM4 MCMBP MCRIP1 MDH1B MDM2 ME2 MECR MED13 MED13L MED23 MEGF10 METRN METRNL METTL15 METTL16 METTL21A MFAP3L MFN1 MFN2 MFSD8 MIA2 MICAL3 MICALL1 MICALL2 MIDEAS MIDN MIER2 MIIP MINDY1 MINDY3 MIS18A MIX23 MKKS MKLN1 MKRN2 MLEC MLKL MLLT10 MLX MLXIP MMP2 MOB2 MOB3A MOB3C MORC2 MOXD1 MPHOSPH6 MPP7 MPRIP MR1 MRPL2 MRPL30 MRPL35 MRPL42 MRPL57 MRPS18A MRPS25 MRPS5 MRTO4 MS4A14 MS4A6A MS4A7 MSR1 MT-ATP6 MT-CO2 MTF1 MTF2 MTFMT MTG2 MTHFD2L MTMR10 MTMR14 MTMR7 MTNAP1 MTPAP MTRF1L MUC20 MVB12B MX1 MYBPC1 MYCBP MYCBP2 MYO10 MYO16 MYO1B MYO1C MZF1 MZT2B N4BP1 N4BP2L1 N4BP3 NAA60 NACC2 NADK NAMPT NAP1L4 NARS2 NAV1 NAV2 NAV3 NBAS NBEAL2 NBN NCBP1 NCOA2 NCOA3 NDFIP1 NDFIP2 NDRG2 NDUFA10 NDUFS8 NECAB1 NEDD1 NEK1 NEK2 NEK9 NEO1 NES NET1 NFASC NFAT5 NFATC1 NFATC3 NFE2L2 NFIA NFIB NFKBIA NFKBIZ NFRKB NFS1 NFYB NHERF1 NICOL1 NINL NIPBL NIPSNAP1 NIPSNAP3B NIT2 NKAPD1 NKAPL NKG7 NKIRAS2 NLN NLRC5 NMD3 NNT NOA1 NOLC1 NOM1 NONO NPAS3 NPM3 NRP1 NRXN3 NSL1 NSUN4 NT5C2 NT5DC2 NTAN1 NTPCR NUB1 NUDT7 NUFIP2 NUPR1 NUS1 OAS1 OAS2 OASL OCIAD1 OCRL OLFM2 OLIG2 OMD OPA3 OPALIN OSBP OSBPL10 OSBPL2 OSBPL7 OTUD4 OTUD7B OTULIN P2RY8 PA2G4 PABPC1L PACS2 PAFAH1B1 PALLD PALM2AKAP2 PAPOLA PAQR8 PARP10 PARP12 PARP14 PARP2 PARP9 PARVG PATL1 PATL2 PATZ1 PAXX PCDH1 PCDH10 PCDHB4 PCDHB5 PCDHGA3 PCDHGA8 PCDHGC3 PCED1A PCGF5 PCMTD1 PCNP PCNX1 PCYOX1L PDCD11 PDCD2L PDCD4 PDCD6 PDE4C PDE4DIP PDE7A PDE8B PDIA4 PDK3 PDLIM4 PDPR PDS5A PDZD11 PER3 PEX11A PEX3 PEX7 PGD PGF PGS1 PHB1 PHC2 PHF14 PHF19 PHF20L1 PHF21A PHIP PHLDA3 PHRF1 PHTF1 PIAS2 PIAS4 PICALM PIERCE1 PIEZO1 PIGC PIK3R5 PIM3 PIN4 PKNOX1 PKP4 PLA2G7 PLAA PLAAT4 PLCB4 PLEKHA4 PLEKHF2 PLEKHM1 PLGRKT PLOD1 PLOD3 PLPP5 PLXND1 PML PMP2 PNISR PNPLA4 PODNL1 POFUT4 POGK POLDIP3 POLG POLK POLR1B POLR3C POLR3F POMGNT1 POU2AF1 POU2F1 PPA2 PPARA PPAT PPIH PPM1K PPP1R10 PPP1R14B PPP1R21 PPP1R3B PPP1R3D PPP2R1B PPP2R5C PPP4R2 PPP5C PPP6R1 PPP6R3 PREX1 PRIMA1 PRKAA1 PRKAB1 PRKACA PRKAG1 PRKCI PRKD2 PRKRA PRMT2 PRMT5 PRMT6 PRMT9 PRNP PRORP PRP4K PRPF40A PRPS1 PRPS2 PRR11 PRR14 PRUNE1 PRXL2C PSD4 PSMB8 PSMB9 PSMD7 PSME2 PSMG4 PTAR1 PTBP1 PTBP3 PTCD1 PTDSS2 PTEN PTGR1 PTP4A1 PTPN13 PTPN18 PTPN22 PTPRCAP PTPRE PTPRG PTPRH PUM3 PVR PXDC1 PXDN PXN QDPR QNG1 QRSL1 QSOX1 QTMAN RAB11B RAB13 RAB18 RAB27A RAB2A RAB3GAP1 RAB3GAP2 RAB3IP RAB5A RAB8A RAC1 RAD1 RAD50 RAD51C RAE1 RALA RALBP1 RALGAPA2 RALGDS RALGPS2 RAMP2 RANBP3 RANBP9 RANGAP1 RAPGEF3 RAPGEF4 RASSF4 RBAK RBCK1 RBL1 RBL2 RBM14 RBM17 RBM3 RBM33 RBM38 RBM4 RBM43 RBM6 RBM7 RBMX RBP1 RCC1L RCC2 REC8 REPIN1 REPS1 RER1 RESF1 RFC3 RFC5 RFFL RFNG RFX1 RFX3 RGL1 RGL2 RGS11 RGS12 RGS3 RGS5 RHEB RHNO1 RHOA RHOBTB3 RHOD RHPN1 RIGI RIN2 RIN3 RIOK3 RIOX2 RIT1 RLIG1 RMDN2 RNASEH1 RNASEH2C RNF114 RNF14 RNF145 RNF146 RNF169 RNF213 RNF214 RNPC3 RNPEPL1 RPA3 RPE RPGRIP1L RPL13 RPP14 RPRD1A RPS6KA2 RPS6KB1 RPUSD3 RRBP1 RRM1 RRP1 RRP12 RSAD2 RSBN1 RSBN1L RSF1 RSPH3 RSRC2 RTN4IP1 RTP4 RUFY1 RUFY3 RUNX3 RWDD1 RXRA RXRB S100A4 S100A6 SAC3D1 SAE1 SAFB2 SAMD1 SAMD4A SAMD9 SAMD9L SAMHD1 SAP18 SASH1 SBF1 SCAF4 SCAMP4 SCD SCD5 SCFD1 SCO1 SCOC SCRIB SDCCAG8 SDF2L1 SEH1L SEPHS1 SERBP1 SERF2 SERP2 SERPINA5 SERPINB1 SERPINB6 SERPINB9 SERTAD1 SETD3 SETD5 SETDB2 SGIP1 SGSM3 SH2D1A SH3BGRL SH3PXD2B SH3RF1 SHB SHROOM1 SIGLEC1 SIRT2 SIRT3 SIRT7 SKAP2 SKP1 SLA SLAMF8 SLC12A6 SLC15A3 SLC16A1 SLC16A6 SLC22A23 SLC22A3 SLC25A27 SLC25A28 SLC25A29 SLC25A46 SLC29A1 SLC2A11 SLC2A12 SLC30A1 SLC30A5 SLC35D2 SLC35F6 SLC36A1 SLC38A10 SLC39A11 SLC39A13 SLC52A2 SLC5A3 SLC7A1 SLC7A7 SLC8A1 SLC9A8 SLC9D1 SLCO3A1 SLFN5 SLMAP SLX4IP SMAD5 SMC3 SMG5 SMPD1 SMURF2 SNAPC1 SNAPC3 SNRNP35 SNRNP40 SNRNP48 SNRPD1 SNX11 SNX8 SOAT1 SOCS3 SOCS4 SORBS3 SOS1 SOX2 SOX6 SP1 SP100 SP110 SPACA6 SPACDR SPAG9 SPATA33 SPATS2L SPCS3 SPECC1L SPEN SPIN3 SPN SPOUT1 SPPL2B SPPL3 SPRYD7 SPSB1 SPTBN1 SPTLC1 SRD5A1 SREK1 SRGAP1 SRP72 SRPK2 SRR SRRM2 SRSF12 SRSF4 SSBP2 STAB1 STARD10 STAT1 STAT2 STH STIMATE STK10 STK11 STK32B STK38L STK4 STK40 STON2 STX16 STX4 STX7 STYK1 SULF2 SULT1C2 SUPT20H SURF4 SUSD4 SVEP1 SVIP SYAP1 SYCE1 SYNCRIP SYNGR1 SYNPO2 SYS1 SYTL3 SZRD1 TACC1 TAF1C TAF3 TAF8 TAF9B TAGLN TAP1 TAP2 TARS3 TASOR TATDN3 TAX1BP3 TBC1D1 TBC1D22A TBC1D2B TBC1D5 TBCD TBL1X TCAF1 TCEAL3 TCF20 TCF3 TCF7 TCIRG1 TCOF1 TDRD6 TDRKH TEAD1 TEAD4 TEF TENT5A TENT5C TES TESK1 TET2 TEX10 TEX261 TFCP2 TFPI TGFBI TGOLN2 THADA THEM4 THRA THRAP3 THUMPD3 TIMM22 TIMM44 TK2 TLE4 TLK1 TM4SF18 TM9SF4 TMCC1 TMCC2 TMED2 TMED4 TMED5 TMEFF2 TMEM140 TMEM161A TMEM168 TMEM18 TMEM185A TMEM230 TMEM237 TMEM273 TMEM54 TMEM97 TMIE TMPO TMT1A TMUB1 TMX4 TNFAIP3 TNFRSF10A TNFRSF10B TNFRSF14 TNFRSF1A TNFSF13B TNFSF14 TNIP2 TNK2 TNKS2 TNPO1 TNPO2 TNPO3 TNRC6B TNS3 TOB2 TOP3B TOR2A TOX4 TPCN2 TPK1 TPR TRADD TRAF2 TRAF7 TRAK1 TRAPPC11 TRIM13 TRIM14 TRIM21 TRIM23 TRIM27 TRIM3 TRIM47 TRIM5 TRIM56 TRIM69 TRMT13 TRPC1 TRPM7 TRPS1 TRRAP TSC22D3 TSC22D4 TSLIG3A TSN TSPAN31 TSR1 TSSC4 TTC17 TTC38 TTN TUBD1 TUBGCP3 TUBGCP4 TULP4 TXLNA TYMP TYW5 U2SURP UBA5 UBA6 UBALD2 UBAP2L UBE2B UBE2G2 UBE2H UBE2I UBE2L6 UBE2N UBR1 UBTD1 UBXN2A UBXN4 UBXN7 UCK1 UCKL1 UGCG UGGT1 UGGT2 UNC79 UQCC1 USF3 USP18 USP27X USP28 USP31 USP34 USP36 USP4 USP42 USP46 USP47 UTP23 UTP4 UXS1 VAMP3 VARS2 VASH1 VCF2 VEGFA VEZF1 VGLL4 VIPAS39 VMO1 VPS13C VPS37C VRK3 VSTM4 VTA1 VTI1A VXN WARS2 WBP11 WBP1L WDFY3 WDR1 WDR48 WDR6 WDR73 WDTC1 WIPI2 WNK1 WNK3 WSCD1 WTAP WWC1 WWC2 WWC3 WWP2 WWTR1 XAF1 XPNPEP3 XPO5 XPO7 YAF2 YIPF5 YJU2 YTHDF3 YWHAE YY1AP1 ZBED6 ZBTB1 ZBTB17 ZBTB20 ZBTB34 ZBTB38 ZBTB4 ZBTB40 ZBTB43 ZBTB44 ZBTB47 ZC3H11A ZC3H7B ZC3HAV1 ZCCHC2 ZCCHC24 ZDHHC14 ZDHHC18 ZDHHC3 ZFHX2 ZFP28 ZFP36L2 ZFP41 ZFP91 ZFR ZFYVE16 ZFYVE26 ZHX1 ZMIZ2 ZMYM4 ZMYND11 ZNF10 ZNF12 ZNF138 ZNF140 ZNF146 ZNF148 ZNF160 ZNF19 ZNF254 ZNF264 ZNF273 ZNF302 ZNF317 ZNF345 ZNF358 ZNF37A ZNF382 ZNF397 ZNF408 ZNF41 ZNF43 ZNF438 ZNF441 ZNF444 ZNF461 ZNF507 ZNF510 ZNF512 ZNF524 ZNF561 ZNF562 ZNF564 ZNF565 ZNF579 ZNF589 ZNF592 ZNF605 ZNF611 ZNF618 ZNF641 ZNF654 ZNF672 ZNF675 ZNF701 ZNF704 ZNF711 ZNF713 ZNF721 ZNF75D ZNF763 ZNF768 ZNF770 ZNF777 ZNF780A ZNF783 ZNF808 ZNF83 ZNFX1 ZRANB2 ZRSR2 ZSCAN2 ZSCAN30 ZWILCH ZWINT ZXDC
